Gene lists read by software from the paper's tables and supplementary files (Rummagene). Names were converted to human gene symbols, whatever the organism studied; row order is not kept.

Genes (1941): PALLD, CTSD, NDUFA2, GTF2A1, SF3A1, CTSH, APEH, PPP1R1B, MACF1, EP300, H2AC25, ATP6V1B2, BCAP31, LHPP, IFIT1, CTBP1, CCT8, CORO1C, CDH13, DLG1, PON1, GNS, UGP2, DAZAP1, CHD7, DYNC1H1, SLC37A2, RPL23A, IMPA1, PBDC1, CD9, RARRES2, SDF2, ANKMY2, SH3D19, SRI, SPARC, RANBP3, PSMD14, ACAT2, MAVS, PLTP, RPS20, ALPL, PCBD2, SLC4A1, NUP160, HNRNPUL2, LIN7A, GALE, ATP6V0D1, ZFPL1, CRISP3, CNBP, MCFD2, SERPINH1, SEPTIN6, APRT, CCL16, RPE, AARSD1, DBI, HHIPL2, ENPP2, PSMB4, CCDC80, CETN2, ARPC4, PSMB7, CDK16, CDKN2C, GRB2, LECT2, KERA, RNPS1, PPA1, MCEE, FKBP7, S100A2, GAA, PSMD3, CCDC187, YWHAG, MANF, COPS2, AIP, TPM2, ECM1, UBFD1, COL2A1, GOSR1, DR1, CPPED1, NQO2, ZYX, MYL1, ADH5, MYL12A, NCAM1, LAMTOR5, MAPK15, CDH1, OMD, SORBS3, SUMO4, CEP112, RABL6, PSMD4, FIS1, EFTUD2, NANS, ANXA7, GSPT2, AGRN, DCTN4, MT1E, PTGES3, CYP7B1, MYH14, SELENOP, FUCA1, IPO5, ENY2, ASNS, PFKP, LSM7, HIBADH, PDHB, USE1, CPN1, RPL13A, PSMB2, HADH, YKT6, COL18A1, MPRIP, PDAP1, IFIT3, GDI1, GPX7, UBA5, ACYP1, METAP1, HSP90B1, ANXA11, FMOD, ACBD3, PROS1, SCN2A, NUDT21, ATP5F1B, RPN2, SPP2, AMPD2, NDUFS6, SLAIN2, RPL15, ISLR, SRSF1, CDK9, ATP2B1, CNN2, RPS16, NASP, PXYLP1, CPN2, MAT2A, TPT1, AP3M1, UBE2G2, PPP6C, LGALS3, UROD, ATP5F1C, ARCN1, LCP1, CFH, EIF4H, XPNPEP1, COL5A1, ASPN, MAP2K1, DDB1, LMNB1, PLOD3, GORASP2, OSTC, SERPINA1, GUK1, COX7A2, PRKACB, AP2M1, ACADM, SEPTIN8, TFG, AIF1, BDH2, NIT1, PRIM1, ATP5PB, DNAH5, RRBP1, RAB1A, CBFB, RPN1, ACTR2, LRPAP1, RAB14, ALYREF, ACTR3, PSMC2, SERPINB6, VTN, MYO1C, DBNL, CRYL1, TAGLN, RAD23A, ELAVL1, VAT1, ANP32E, SNRNP40, RCN2, APEX1, SH3GL1, PTER, C8A, TGFBI, PARVB, GCN1, FH, SH3GLB1, PGPEP1L, HNRNPU, ALDH3A2, S100A14, ATP1A2, MAP4, CCN2, SCP2, IGFBP7, MYH10, SEC22B, ACTR1B, CDO1, EIF1AY, UQCRFS1, RPL32, LONP1, FGL2, TNC, PFKM, OAT, PAK2, TMOD3, PAQR9, MTHFD1, FKBP9, EHD2, ASRGL1, GNA14, ATL3, LIMD1, KHDRBS1, VPS26C, RPL17, BCAT2, COX5B, ITPA, PSMD13, LYPLA2, CASP3, SNW1, PCBP3, RPLP2, C6, PSMA1, LRP1, TOP2B, AZGP1, CRYAB, RPL35, COL11A2, HINT1, PABPC1, KPNB1, CCT2, HNRNPH2, ERH, COL6A2, CSPG4, EEF1A1, PAFAH1B2, ATG3, BRK1, DPY30, PEPD, GNB4, F2, RPL6, CDK3, CDK13, SERBP1, TMEM263, ARFGAP3, CTSA, PLS3, SFPQ, PPIB, MSI2, COX6B1, CTSC, UNC119, CFL2, OXSR1, SRSF10, RAC1, PPP3R1, NACA, STRN, ARHGEF1, CRK, RPL4, TWF1, NSUN2, GOT2, VAPA, TMED10, ADGRE5, PAK1, ENO3, GART, LANCL1, AAMDC, BAG1, PRRC1, RACK1, NDUFS2, MDH1, RPA2, ME1, MAPK3, A1BG, COMMD3, PDCD6, WDR82, GALM, GORAB, CUTA, ITIH4, H2BC7, UBE2M, ANXA2, NUCB2, TPR, USP7, CKM, TCIRG1, DDX46, TGM2, SET, PPP1CB, CCT7, CASP7, PSMA2, GSTO1, RPS7, PGM2, EIF4E, MAP1LC3B, TCP1, AP3M2, HSBP1, SLC12A4, EFEMP1, LSM3, POSTN, SNRPE, CAT, PSME3, TSC22D2, PPP1R12A, PGM3, PKM, CPXM1, HAPLN1, CMPK1, TRIM23, DPP7, MACROH2A1, LEF1, EIF4B, GOT1, HEXA, MVP, RPL14, AMH, NDEL1, THOP1, CHMP4B, H1-4, RPLP0, CDK18, LAMB2, LIMS1, TRA2A, HNRNPK, RPL21, TSNAX, CPB2, NT5E, MRPL12, NID2, PROC, ACTG2, MLEC, INMT, PPP2CA, CDV3, CZIB, LAMB1, IMMT, WASF2, PFN2, NAPG, ISYNA1, FBH1, HMGN5, CHMP5, EXOC6B, GPX3, PRDX6, FLNA, HDAC1, CD163, GLO1, MMP13, MGP, PRDX4, SNX12, OXCT1, VWA1, FSCN1, S100A1, DDX39B, SUCLG1, COL15A1, TSN, COPA, EIF4G2, ANG, APOA4, CASK, LAP3, HNRNPL, STIP1, PURB, AP2S1, SEPTIN7, OGFR, HNRNPD, SBDS, CCT3, RPL29, ISOC1, TPD52L1, TMEM268, EIF5, EIF1AX, NME2, SLC75A1, SOD3, USP14, MAPRE2, HNRNPA3, RPS5, MFAP4, SH3BP1, FAM180B, TMED7, CKB, MTPN, SCFD1, MRC2, HTRA4, PGP, DAB2, API5, ARL1, RPL24, F9, SNRPD3, RGS10, CP, SERPINC1, SNX14, CHD8, CPNE3, ITIH2, STAM, NUCLEOLIN, FIBIN, SERPINE2, MT-ND4, LIMCH1, PSMB3, UBE2Z, SPINK1, MPI, TTLL12, SMOC2, CDK15, SDCBP, BAG3, STRAP, RPS24, SCRN3, TTR, G6PD, CRISPLD1, RPS27, COG3, ARPC3, MRC1, COPS5, TRNT1, STAT1, SCRN2, NTN4, SERPINA7, RBP4, PLS1, FKBP10, EPB41L2, ATP2B4, VIT, CDK14, ACAN, IGBP1, HEBP1, VPS4A, EIF3M, ARMC1, PAMR1, RGS3, GSTP1, PCBP2, CA2, PXN, DDX19B, DDAH2, CHADL, HYI, PEA15, PLA2G4A, DLST, CD81, PLG, RPL13, TNMD, KHSRP, COPB1, SLC25A3, SEC24C, CLTA, PUS7, CPZ, BLVRB, PDIA4, KIF9, SLC4A7, SRP72, ELOB, BBS9, DIAPH3, PFDN1, FERMT3, GPX1, PHF5A, CHMP2A, STMN1, NAPA, TOMM22, ALDH1L2, C1QBP, TF, DAG1, CSAD, EIF2S2, H2BC5, TMPRSS11A, GPD1, PREP, GYS1, CHAD, DNPEP, APOA2, PELO, CHEK1, FNBP1, FUBP1, AGT, NUDC, LYPLA1, CBX1, SNRPG, ERP29, GPN1, USP9X, HMOX1, RARS1, MMP14, CDK12, HOOK3, H2AC20, SNRPC, GFPT2, NENF, SRP68, CAD, SMOC1, EIF4A2, FBXO44, CSRP1, STK24, RPRD1B, CD2BP2, TMPO, BLVRA, P4HA1, RC3H2, HMGB1, RPS13, HNRNPUL1, FN3KRP, CDK2, DPYSL2, PSMD6, RPLP1, PYCR1, PABPN1, AKR1A1, AHSA1, ERLIN2, CTNNA1, ABCD1, CPNE1, DCXR, RPL12, RPL30, MMP1, PPP2R5D, PDCD5, RPS21, RCN3, GUSB, VASP, UBE2V2, IDH3B, PID1, PSMC5, RBBP4, POFUT2, GCSH, TOMM70, CLIC1, BRCA2, SRSF7, KANK2, SSU72, S100A10, GOLT1B, CWC15, NAMPT, STOML2, C9, FABP4, ITIH1, LARS1, HSPD1, CLU, FAM114A1, EEF2, VPS25, UFM1, METAP2, SF3B2, LSM14A, HSF2BP, ATP5F1A, ARRB1, PSMD8, PARP1, CAPZA2, AIF1L, APOA1, RUVBL1, SELENOM, MDP1, SPON1, PFDN6, SKIC2, TINAGL1, CLIC2, GLRX3, CLTB, TNS2, GGH, ARF4, LGMN, RPL27A, CALM1, NAXE, SYNPO, SRPRA, PCNP, QKI, DARS1, SNX2, TBCA, GNA11, TALDO1, APOB, H2AC6, CALR, NAP1L1, INTS7, TPD52, ALDH1A3, TIMM10, CHMP3, GNAI2, GRSF1, CALU, KCTD12, RCN1, DDX17, GOLGA2, HSPH1, AHNAK, PGRMC2, LAMC1, TJP1, PRELP, EVPL, LZTFL1, PEF1, DNAJB11, RPL18A, GLRX, DNAJB1, PPIH, PARK7, TSPO, F13A1, DDAH1, SH3BGRL3, MYH9, GBA1, POFUT1, HPRT1, JCHAIN, RANBP1, TUBB4B, SCRG1, SEC23A, COL11A1, LIN7C, RPS8, TGFB1I1, SEPTIN5, CRP, TOLLIP, COX4I1, REXO2, LOXL3, PPID, RAC2, COPE, PTGDS, AP1M1, HHIPL1, CYFIP2, ADK, PDCD10, DYNC1LI2, COL12A1, NDUFS8, PSPC1, RAB2B, ESD, GPI, LANCL2, UXS1, HEBP2, CDK4, PGAM2, CD109, KIF14, CAV3, TXNL1, LSM5, SF3B4, MAP7D3, TNXB, CYB5R3, CGREF1, CFD, UACA, CLEC3A, KIF16B, APOH, ERO1A, PEBP1, HTRA1, PRPF31, PDXDC1, PRDX5, CAPG, RCC2, PSME1, PFKL, BIN1, HNRNPR, PSMA5, PTPA, GC, SETD7, SELENBP1, WBP2, PPIL3, SNX6, SRSF9, ATIC, KLKB1, IPMK, SWAP70, ATP1A1, PABPC4, GSR, AIMP1, GOLGB1, RALB, UBXN7, KYAT3, LDHA, MLH3, LMNB2, UBQLN2, U2AF2, NAPRT, SUN2, DNM2, HDGF, DENND2A, PIN1, CRTAP, RPL8, IRF2BP1, CD44, PPP1CC, CDK5RAP3, CSTL1, ITGB3, DDX1, SCIN, RPL22, RHOC, NOL3, PLIN1, ACADSB, MELTF, SND1, H2BC26, CNDP2, PLOD2, KRAS, LRRFIP1, SNX1, HSPG2, TRIM28, RSU1, PPA2, PRKCSH, NGEF, CAPN2, CBX3, SEC61A1, TMSB10, H3-3B, RBMX, CRYZ, RNASET2, CS, LMCD1, CRADD, APPL1, PDXK, ACOT4, TRIM47, FARSA, FABP5, GATD3, EMILIN1, FBN2, TM9SF4, COX6A1, IST1, ACSS1, NNT, DLD, SLC26A2, NDUFS1, FBLN1, MIF, SAR1B, ADRM1, STX7, TNPO2, ACY1, RAVER1, APOC3, B2M, EPRS1, COL27A1, GMPPB, APOE, DHX9, ERAP1, GSTM3, G3BP1, HSPA4, TSLIG3A, LASP1, ENPP1, PIR, PSMC6, INPP1, PSMD2, RPL26, SLC25A1, NUMA1, HARS1, ACTR1A, CD34, ABCE1, TRIP11, FUS, CFL1, CCT5, CAND1, CYTL1, TUBA1A, OLFML1, SEC31A, COPZ2, HDGFL3, MYO1F, SLC25A4, RO60, HTRA3, VPS29, PYCR3, ALDH7A1, SEC24D, CHID1, LRSAM1, FLNB, CLNS1A, LRP8, SRP9, PRORP, QSOX1, CDK6, HSD17B12, CNPY4, RBM3, PLOD1, SLA, MYG1, KNTC1, TMED3, MYH7, FCN2, HPX, YBX1, THY1, EIF1, ECPAS, P4HA2, LOXL4, CBR3, APOD, HGFAC, LOXL2, PPP2R2A, WTAP, ARFGAP1, KATNAL2, ARF1, MATN1, TERF2IP, GAPDH, SNX4, ETFA, VBP1, RIDA, PRKAR1A, CTSB, BZW1, ADIPOQ, CCT6A, P3H1, ALDOC, FAU, ITGAV, TUBB, NIT2, H2BC11, TPM4, A2M, NAGK, PCYOX1, XPO5, PRKRA, MMP10, HRG, FOLR2, RAB6A, RAB18, GLUD1, PDGFRL, DCN, ARHGDIB, HSPA9, SARS1, NDUFB10, PCNA, COMT, CAB39, EWSR1, RANBP2, ATP5PO, RBM39, P4HB, TRMT112, MATN4, RPL10, TXNRD1, TAF15, AKR1B1, SERPING1, ATP1A3, PSMD11, FARSB, DNAJA2, WDR1, NIBAN2, PUF60, COL14A1, GMPS, KCNQ5, CD276, IVD, CDK1, COL5A2, RAB5C, GALNS, AP1G1, FASN, TCEA1, UQCRC1, MBNL2, CHI3L1, UPF1, PRDX3, ARFGAP2, NUCB1, CD46, COL16A1, DRG1, GBE1, PRKCA, RPS4X, SNU13, SNRPD2, PDLIM1, FRZB, ENAH, C4A, CAMTA1, VPS28, ANP32A, USP5, SRP54, DYNLL2, HSD17B10, NDUFS3, FBLN5, RTCB, CSE1L, RAB1B, ATP5F1D, P3H3, IGFBP6, GNB2, PYGL, H2BK1, NUDCD2, SFXN1, COPG1, NPM1, SEC61B, TOM1, FN1, C8B, TMED2, RUVBL2, HDHD2, NRAS, NDUFA5, RCC1, ACTA2, CD68, PRMT5, CACYBP, HSPB6, C1QC, RPS11, COL9A2, SSR1, SPTB, TCN2, BANF1, DDX6, UBE2D2, DENR, GLG1, WARS1, RAC3, RALY, SDHB, HSPE1, MRI1, RTN4, GRHPR, GNAS, SGTA, RPIA, CDC37, SARNP, MT2A, POLR2E, TAX1BP3, AEBP1, ENOSF1, PCBP4, NDUFV1, CBX5, VTA1, PRKAR1B, PROCR, GLTP, USO1, ALAD, LSM6, PAFAH1B1, NFYC, PSMD10, PSMB6, CAPRIN1, CSNK2B, NARS1, ARPC2, HK1, PRPF8, ARL3, SPTAN1, OTUB1, PTGIS, SAE1, SURF4, SPCS3, CAPN1, LUM, RBMS1, TXNDC5, PZP, SYNM, SUGT1, SEC23IP, DYNLT1, SOD2, CDK2AP1, CANX, RPL31, GNPNAT1, PDIA5, PTGR2, SNX5, SLC25A6, RPSA, NDUFA9, FAH, SSB, PYGM, RPS9, MYADM, SERPIND1, RABEP2, AHCY, HYOU1, SEC11A, CORO1A, EIF4G1, AP2A1, ETF1, GARS1, RPL11, PHB2, RPS28, FAM151B, DECR1, HNRNPH3, RAB11A, QPCT, TARDBP, AFM, MARCKS, EPB41L1, COPZ1, ATP6V0D2, LTF, ALDH9A1, RAB7A, COPS4, CCT4, ATP6V1F, GPX8, PLCD1, LAMP2, LDHB, LRRC59, S100A12, ANKIB1, CA3, CSNK2A1, CAVIN3, COBLL1, UAP1, GPX4, THBS1, RPA3, MESD, C7, NDRG1, ZBED1, EEA1, RPL10L, COL9A3, BTF3L4, RPS3A, LOX, PGM1, GPX5, PA2G4, FBLN2, ADPRS, SERPINE1, RPS17, NUP62, SRPX2, PPIC, DYNC1LI1, GNAI3, RPTOR, ATOX1, FUBP3, CCAR2, ETHE1, SCUBE3, TXNDC17, SOD1, ZFAT, CUX1, FKBP4, PLCG2, LTA4H, CD2AP, CFAP36, UFC1, FAP, RPL5, STX12, SRSF11, HNRNPC, FGG, RPL27, LMAN1, SPCS2, TRAF3, HP, DDX3X, SF3B1, TRAPPC3, TAGLN2, SCUBE1, GOPC, ALDH16A1, CILP, SCARB2, HDAC2, GALK1, TTC38, TIAL1, KIF13B, SRGAP2, DYNLT3, MIA, IQSEC1, PTK2, EEF1G, IDH2, MAP1LC3A, APC2, ACP5, ALDH18A1, EMD, GDI2, MT-ATP6, ANXA6, PGLS, RCSD1, AHNAK2, GFUS, DNAJA1, MAP1B, TIMP3, SNTB2, RPL7A, NUDT16, TRAPPC6B, NAA50, SFXN3, SDF4, PRPS1, FMC1-LUC7L2, HNRNPAB, PLIN5, CSK, PPFIBP1, HNRNPA2B1, TIMP1, MFAP2, RAP1A, CTSK, COXFA4, HRAS, GOLGA3, PCK2, BLTP3B, CHD9, CTHRC1, COL10A1, RAI14, RBMS3, CCHCR1, CORO1B, ATP2B3, CFP, GSS, FNTA, RPL28, PSMD7, FBLN7, COL6A1, COPS8, SAFB, MAPRE3, NDUFV2, UBE2V1, OLA1, RAB11B, COPS6, GMDS, ALDH2, HDDC2, PHB1, C8G, THBS4, AHSG, KARS1, COL1A2, MAPRE1, ORM1, NUDT5, DUSP3, PDCD6IP, NIPSNAP2, PRKAG1, CPQ, MATN3, ECHDC1, DHX15, BGN, SDHA, EHD4, HSPA6, RBBP9, DCTN2, COLGALT2, SEC24A, LAMA4, PTBP1, MOB1A, SERPINB1, PRDX2, HSPB1, MAPK1, EIF5A, LAGE3, RAB10, SRM, CRELD2, HSD17B4, FGA, SSR4, UBB, FETUB, VPS11, SORBS2, HNRNPA1, UBAP2L, NUTF2, DCTN1, TXN, SMPD3, ALB, APBB3, RANGRF, PFDN2, ASPH, RPS2, BID, SAA2, PRKAR2B, PPT1, SHMT2, HSPA1B, MIEN1, SAMD4B, F12, CAST, GRPEL1, S100A8, IKBIP, SYAP1, MATN2, ARPC1B, ARSA, UNC80, COMMD1, RNPEP, CAP1, BCAT1, LAMP1, SF3B3, NPC2, PPFIBP2, CST3, PI16, NHP2, GNAI1, RPL26L1, ATP5PD, MFGE8, MYL11, NTPCR, IDH1, ERC1, TIA1, FSTL1, CAPZB, VPS26A, RPL23, UCHL5, C4BPA, FNDC1, AMDHD2, VAT1L, PRDX1, GPSM1, ILF2, MYBBP1A, POLR2C, PDLIM4, AK2, PSMD12, COPS7A, DPM1, SKIC8, FAM3C, PPP3CA, PSMC4, RRAGC, AMBP, YWHAH, SEPTIN11, NAP1L4, PMM2, EHD1, ACTN1, SH3KBP1, FKBP14, SRGAP1, HCLS1, DPT, IBSP, ACLY, CAV1, ITIH3, MAP2K2, PRPF19, C5, FKBP1A, MAN2B1, ARSB, SPR, LBP, VWF, COX5A, UCMA, CD5L, CCDC112, RTCA, SNRPA, EIF5A2, TSLIG3B, UQCRC2, CRKL, EPN3, GLB1, KTN1, OS9, SNRPN, RPS29, ARF5, TARS1, SEPTIN2, CYC1, ANPEP, FCN1, DNAJC17, ELOC, HSPA5, KIF22, CTTN, PACSIN2, DDRGK1, RPS12, F10, ACAA2, C1QB, LGALSL, MTAP, PC, RBM14, POGLUT2, UGGT1, CFI, HSP90AA1, ILK, LSS, BTF3, AP2B1, NPEPPS, AP1M2, PARVA, PSMD1, HMBS, HSP90AB1, PNPO, L3MBTL1, NID1, HADHA, EIF2S3, CARS1, CCL4, ARMC10, DRAP1, AIMP2, RALA, CA1, H1-3, NAGA, UBXN6, RHOA, HEXB, PDCD4, PPP1R2, COPS9, MRM1, BSG, PSMG3, GATD1, TSC22D1, SNRPD1, MOB1B, ATP6V1H, FAM120A, VPS26B, NDUFAB1, CRABP1, GPHN, KNDC1, VDAC2, PSMA7, S100A13, ITGAE, RPS15, ALDOA, MBNL1, IQGAP1, UAP1L1, HBS1L, NIPSNAP3B, ARFIP1, RPA1, CDC42, MAGOHB, TLN1, ECRG4, CLTC, MYOF, FAF1, ANK1, CDK17, FABP3, NSFL1C, SNRPF, OSTF1, EEF1B2, MAT2B, RPS15A, CABP1, H2BC21, GIMAP4, PCOLCE, VDAC1, AQR, UGDH, UBE2O, SRRT, GFPT1, FKBP3, BOLA2, TRIP10, PSMB1, LAMTOR2, ACTG1, ABI3BP, NDUFS5, CFB, TMPRSS13, DCTN5, CTRC, SUCLG2, CADM1, PRMT1, MATR3, RTRAF, DPYSL3, PLBD2, NUP98, NDUFA8, GNPDA2, RPL7, IDH3G, STT3A, PAPSS2, NSF, DYNLRB1, COL3A1, UFD1, CPSF2, LYZ, SPTBN1, MYL6B, MTERF3, DNM1, DDX5, RAP1B, HP1BP3, COLGALT1, HSD17B11, NDUFA10, COL1A1, OGDH, EDIL3, PSME2, CAMK2D, COMP, RPL3, SEPTIN9, GPC1, CHCHD2, ADD1, RPS23, TWF2, PEX19, CRIP2, DHRS4, TPP1, LSM8, CIRBP, CDA, CLEC3B, TATDN1, EIF2S1, NME1, CTNND1, MMP9, ANXA4, SEPTIN10, VPS4B, ATP6V1E1, UBE2I, TNS3, UBE2D3, ACOT6, AP1B1, PTGR1, FDPS, GRN, TMSB4X, LRRC47, ACAT1, CKAP4, RBM8A, NUDT3, PDIA3, PRCP, PSMD5, LPP, YBX3, PDE6D, HAGH, NUCKS1, LRRFIP2, CCDC22, DAP, RPS19, THBS3, PDHA1, SNX3, IDI1, CALD1, HAPLN3, GNAQ, ZNF326, SNX9, SMARCC2, CILP2, AK3, TOM1L2, COLEC12, EFEMP2, APMAP, TCERG1, ARHGAP1, RILPL1, TRPV4, HIBCH, ITGBL1, POGLUT3, PLIN3, RCOR2, FERMT2, CNPY2, PSMA4, VARS1, GGACT, NT5C, ACP1, MDH2, PPP1R7, TRA2B, TBC1D13, ACADVL, PRKAR2A, PITHD1, PRG4, FCGRT, ACO2, FOLR1, C2, IQCH, RBKS, SSBP1, SYNCRIP, MT-CO2, ASAH1, GSTA4, CNN3, CARHSP1, PCP4, AP2A2, FHL1, PHOSPHO1, SEC13, MYO6, PSMA3, U2AF1, MIOS, FASTKD1, S100A4, RPS25, LTBP4, H2AZ2, BPNT1, CLEC11A, C3, CD59, CRIP1, CIAO1, KLC2, LXN, HSD17B1, C1QTNF8, ETFB, TMED4, TMED9, KIF13A, RAB2A, TXNDC12, SERPINF1, IAH1, TKFC, NIBAN1, RAB6B, SCPEP1, AKR7A2, SRPX, PSMC1, ADIRF, PLEKHO2, AK1, GSPT1, CDK5, BUB3, SNX18, VAPB, PODN, MYO1E, MYO1B, DHFR, PGLYRP2, ARF6, IFT20, SNRNP70, MAGOH, FBXW9, VKORC1, ATP5MG, ARPC5, ERLIN1, FKBP2, PDLIM5, VPS35, HADHB, BTD, PSMC3, XPO1, IGFBP2, ACO1, SLC3A2, ACAA1, SERPINA5, EPYC, FBN1, GLB1L, LZIC, TPPP3, CPSF6, SERPINF2, ECHS1, KIF1C, SNRPA1, BAG6, IDH3A, OLFML3, DYNC1I2, CD14, NRBP1, ATP6V1C1, DDOST, LGALS1, G3BP2, ARHGAP45, PHLDB2, C1QA, ATP6V1A, SELENOW, NME3, NDE1, SAFB2, COL9A1, KNG1, LAMTOR3, OGN, GANAB, HMGCS1, HIP1, ANKFY1, GMFB, COMMD9, ATP5PF, P3H4, PHGDH, ITGB1, UBXN4, CMBL, WIF1, SPP1, MGAM, AGFG1, RPL18, PPP2CB, TUFM, APOM, ACADS, DTD2, COPB2, PGD, PPP1CA, SH3BGRL, PCMT1, UBA1, RPS18, VCAN, RPL10A
Column: mmc12.xlsx-Sheet1-2317_elements_included_exclusively_in_Proteome_all
Caption: Supplementary Table S6

Genes (35): ATXN3, DDIT4, PCDHGC4, RPL9, TCF4, CUL5, DCUN1D1, TMEM232, ZZEF1, TUBA1B, ELP1, CHD3, UBXN1, HNRNPM, VPS36, PNPT1, RYR2, RB1CC1, WRNIP1, CD99, TBX10, HR, PRPS2, YOD1, PIP5K1A, BCORL1, PI4K2A, EPS15L1, BRCC3, RARA, COL22A1, PACSIN1, CLIC5, ARL8B, SEC14L1
Column: mmc12.xlsx-Sheet1-47_elements_included_exclusively_in_GlyGly_enriched
Caption: Supplementary Table S6

Genes (73): ACTB, ST13, RPL19, ACTN4, PNP, HBB, HNRNPF, SAP18, YWHAB, ARHGDIA, SAR1A, PGK1, CLINT1, ANXA8, SRSF3, PLEC, RAB11FIP5, GNB1, NEDD8, HDLBP, RDX, PICALM, MSN, HSPA8, LMNA, YWHAZ, UBQLN1, VASN, PCBP1, TUBA4A, UBC, RPS3, PGAM1, CAVIN1, EEF1A1, ILF3, SYNE2, PPP2R1A, VIM, DPH5, HNRNPH1, EZR, UBE2N, MYL6, SF3A3, PPIA, EPN1, VCP, PSMD9, PAPSS1, RAN, RPS27A, SKP1, RAD23B, ARF4, S100A6, PFN1, UBE2L3, ANXA5, FGB, TPI1, TUBB6, TPD52L2, PSMA6, NONO, ANXA1, EEF1D, SOX9, ENO1, YWHAQ, GSN, PHLDB1, CLIC4
Column: mmc12.xlsx-Sheet1-78_common_elements_in_Proteome_all_and_GlyGly_enriched
Caption: Supplementary Table S6

Genes (215): ANXA1, ANKRD66, SAP18, MACROH2A2, BCORL1, TRPM4, YWHAZ, AP2M1, CLIC5, PROX1, ARL8B, GFAP, PAPSS2, CSPG4, SRSF3, CTNND1, PGK1, PSMA2, NONO, ACTN4, HSPA1B, HNRNPK, CAVIN1, DNAJB6, SCP2, OLA1, HNRNPM, MXRA8, SOX9, GFPT1, FGB, ATXN3, DDIT4, S100A6, DCUN1D1, USP5, PDCD11, PCNA, NPEPPS, NDUFS5, TRIM28, EEF1A1, SYNE2, S100A16, ARF4, ZZEF1, SEC14L1, CBX5, TGFB2, CHD3, SND1, TUBB6, BTRC, YWHAB, PEBP1, EPS15L1, CACNB1, PPIA, PPP2CB, SPATA20, PIP5K1A, AHNAK, ENO1, EZR, VASN, VAMP1, TUBB2A, GJA5, HBB, SORCS2, RPS3, RAN, MCF2L2, TUBB4B, ME1, MSN, CAPN6, ABCC1, PCDHGC4, RPLP0, PCBP2, PSMA6, EIF4A1, RPS20, SOX4, HNRNPF, CAVIN3, ALB, CAPZB, UBC, VIM, PSMB5, S100PBP, PCBP1, CD99, DLG4, LIX1, TCEAL2, RPL19, VCP, TOLLIP, MACROH2A1, PPP2R1A, ANXA5, TMEM232, G3BP2, RPL9, RYR2, SGTA, CCDC50, PLEC, SNX3, RPS10, GNB1, CFTR, HNRNPH2, MTURN, HR, RPL18A, HNRNPH1, PTBP1, TBX10, MGME1, RB1CC1, LMNA, CUL5, WRNIP1, YOD1, PGAM1, EEF2K, TXNL1, SLC6A11, RPL12, RPL29, CLTC, H2BC3, EEF1G, PHLDB1, HSPA8, RNF213, S100A1, NEDD8, UBE2N, RPS2, PI4K2A, RAB11FIP5, DPH5, EEF1D, HDLBP, BRCC3, GSN, RDX, RPS12, TCF4, UBE2L3, HAUS1, UBQLN1, TRIM47, VPS36, PRPS2, TPD52L2, DDAH2, GNB2, PICALM, ANKRD13A, RPS27A, TPD52L1, H2BC11, SF3A3, TPT1, EPN1, PNPT1, SPATA1, MAPRE2, PAPSS1, HNRNPD, TOM1L2, PSMD4, CHAMP1, SAR1A, ELP1, ARHGDIA, RAD23A, TUBA4A, UBA1, TPI1, COL22A1, ST13, UBXN1, LAPTM4A, SAMHD1, PSMD9, RARA, TUBB2B, SKP1, SCN2A, MYL6, ILF3, TUBA1B, RAD23B, PFN1, SHARPIN, CLIC4, ACTB, MED26, PACSIN1, CFAP210, HNRNPA2B1, ALDOA, YWHAQ, VAT1, PNP, ANXA8, HNRNPU, CLINT1
Column: mmc7.xlsx-All_GlyGly_K_Sites-Protein_Name
Caption: Supplementary Table S1

Genes (197): TPI1, VCP, RARA, VAMP1, H2BC3, PLEC, PCDHGC4, G3BP2, RPS12, AP2M1, PCBP1, PGK1, CFAP210, HNRNPM, ANKRD66, S100PBP, ALB, RPS10, RPS3, COL22A1, CLTC, SCN2A, TUBB4B, PPIA, SYNE2, PACSIN1, TRPM4, LMNA, SEC14L1, RNF213, SGTA, OLA1, TUBB6, SAMHD1, SCP2, USP5, RPS2, GJA5, ME1, PPP2R1A, WRNIP1, CBX5, SHARPIN, GFPT1, CAVIN3, PSMA2, RPL9, HNRNPH2, RPL19, YWHAZ, MXRA8, TPT1, EPN1, ATXN3, CFTR, EEF1G, BCORL1, SOX9, YOD1, NEDD8, BRCC3, ILF3, UBQLN1, TPD52L2, ALDOA, CLIC4, VASN, PIP5K1A, CUL5, HBB, TPD52L1, H2BC11, HNRNPK, EEF2K, NPEPPS, ST13, HNRNPU, HDLBP, PGAM1, PCNA, PNPT1, UBE2N, RPS27A, CTNND1, DCUN1D1, MSN, S100A6, RYR2, SNX3, ACTN4, PSMB5, TOM1L2, PAPSS1, ANXA1, SPATA1, RPS20, EEF1A1, TUBB2A, ELP1, PHLDB1, YWHAQ, RPLP0, CAPN6, TCEAL2, ENO1, HNRNPA2B1, PRPS2, VPS36, CCDC50, PDCD11, AHNAK, DPH5, MTURN, YWHAB, RAN, ACTB, TUBA1B, DDIT4, ANXA5, TRIM47, UBA1, UBE2L3, PSMA6, GNB2, SND1, EPS15L1, HSPA8, EZR, ABCC1, RDX, RPL29, SAP18, RAD23B, ARF4, PSMD9, GSN, EEF1D, TUBB2B, HSPA1B, UBXN1, DNAJB6, MCF2L2, TMEM232, VAT1, CD99, MACROH2A1, RAB11FIP5, SRSF3, BTRC, FGB, MYL6, ARL8B, GFAP, S100A1, RB1CC1, SKP1, TOLLIP, S100A16, PAPSS2, DDAH2, PSMD4, PCBP2, NONO, TUBA4A, SAR1A, SF3A3, CLIC5, CAVIN1, PPP2CB, ARHGDIA, HR, ANXA8, NDUFS5, UBC, HNRNPF, MGME1, ANKRD13A, TCF4, CHD3, TBX10, MACROH2A2, ZZEF1, EIF4A1, VIM, TRIM28, PNP, CLINT1, RAD23A, SOX4, PI4K2A, GNB1, CSPG4, CAPZB, HNRNPH1, PFN1, PICALM, PTBP1
Column: mmc9.xlsx-Sheet1-Protein
Caption: Supplementary Table S3

Paper: PMC9708921
